Gene lists read by software from the paper's tables and supplementary files (Rummagene). Names were converted to human gene symbols, whatever the organism studied; row order is not kept.

Genes (20): ADAMTS9 DTHD1 DUSP1 FMR1 GAK HTATSF1 IGFN1 KDM5B KDM6A KLHL24 LMO2 LRRN2 NECTIN1 NLRC3 PAXBP1 PSIP1 RNF111 SMURF1 SULT2B1 ZBTB44
Column: 41467_2017_992_MOESM6_ESM.xlsx-Supplementary_Data_4-Unnamed_1
Caption: and multiple-nucleotide variants (MNVs), that alter protein sequence were identified (Supplementary Data 2 and **3**)  Supplementary Data 3

Genes (248): AASS ABCG5 ACHE ADAM7 ADD2 ADNP2 AFDN AKIRIN1 AMHR2 ANKHD1 ANKHD1-EIF4EBP3 ANKRD1 ANKRD29 AOX1 APOBR ARB2A ARCN1 ARFGEF3 ARHGAP35 ARID5B ARMC3 ASB1 ATG12 ATG2B ATR B4GALNT1 B4GALNT2 BAX BCAR1 BLTP3B BMAL2 BMP5 BRD1 BRINP3 C10orf88 C6orf132 CAAP1 CAD CCDC146 CCDC3 CCDC54 CD1D CD3D CDX2 CEP41 CHRNA4 CIDEA CLMN CNTNAP4 COG7 COL4A5 CORO2A CPNE3 CPT1C CPVL CREBBP CRISP1 CYP4F11 CYP4F12 DAB2IP DDX42 DDX6 DGKI DNAH6 DRD2 DSCAML1 DUOX2 EDEM3 EFCC1 ELFN1 ELL2 EMC3 ENTREP1 EPM2AIP1 EPPK1 ERBB4 ESF1 EXD2 FANCD2OS FGF13 FLNC FMNL3 FOCAD FUT8 GGTLC1 GLB1 GNAI3 GPS1 GRN H3-3A HERC6 HK1 HMCN1 HRH3 HSPA5 IFFO2 IFI44L IGFBP2 IL7R IMPDH1 INTS10 IQUB IRAG1 IRAK2 IRX4 IRX5 ITK ITPKB ITSN2 KATNAL1 KATNB1 KCNB2 KCNQ3 KDM6A KIAA1191 KIAA1328 KLHL1 KMT2C L1CAM LIPE LONRF1 LOXHD1 LRRC71 MAP3K15 MAST4 MCC MEN1 METAP1D MICAL1 MLH3 MMP24 MNT MRPS7 MT3 MYH15 MYOCD MYOM2 NCAM2 NEK5 NLGN2 NLRP5 NOBOX NPL NPTN NRXN1 NSMCE1 NSMCE3 NTF4 OGN OOSP2 OR5L1 OTOF P2RY4 PARP4 PATE1 PAX6 PCDHA9 PCDHGC5 PCGF5 PCLO PCNT PCNX3 PCNX4 PDE4A PER2 PGGT1B PIK3R4 PITPNM2 PITPNM3 PIWIL2 PLA1A PLCE1 PLEKHG2 PLXNA4 PNPLA3 PODXL POLD1 PRRC2C PSTPIP2 PXDNL PZP RAB3GAP2 RGS4 RPS6KB1 SEC16A SEC31B SERPINA4 SESN1 SH3RF3 SHTN1 SLC27A4 SLC2A4RG SLC39A12 SLC6A16 SLC6A7 SLC7A13 SLK SMARCC1 SNX18 SP140 SPDL1 SRMS ST6GALNAC6 STAG2 STARD13 STKLD1 SUFU SYNGR2 TBC1D9B TDO2 TDRD9 TENM1 TFB1M TG THPO TLE3 TMC3 TMCO1 TMEM245 TMEM43 TMTC1 TPH1 TPM1 TRAM1L1 TRAPPC6A TRERF1 TRIO TSPAN2 TTC32 TUT7 USH2A VASH2 VCP VIM VPS13C WDFY4 WDR48 YY1 ZFP69B ZGRF1 ZIC4 ZNF200 ZNF469 ZNF560 ZNF567 ZNRF3 ZSCAN21 ZSCAN22
Column: 41467_2017_992_MOESM5_ESM.xlsx-Supplementary_Data_3-Unnamed_1
Caption: performed on genomic DNA from insulinomas and patient-matched blood cells (as normal controls) from **2**  Supplementary Data 2

Genes (41): ABCB5 AGMO AGR2 AGR3 AHR ANKMY2 ARL4A BZW2 C1GALT1 CCZ1B COL28A1 COXFA4 CRPPA DGKB ETV1 FERD3L GLCCI1 HDAC9 ICA1 ITGB8 LRRC72 MACC1 MEOX2 MIOS NXPH1 PHF14 PMS2 POLR1F PRPS1L1 RPA3 RSPH10B RSPH10B2 SCIN SNX13 SOSTDC1 THSD7A TMEM106B TMEM196 TSPAN13 TWIST1 VWDE
Column: 41467_2017_992_MOESM8_ESM.xlsx-Supplementary_Data_7-Unnamed_6
Caption: defined regions of significant focal CNV events throughout the genome (Fig. 1f, Supplementary Data **5**)  Supplementary Data 5

Genes (78): ABCB1 ABCB4 ADAM22 AKAP9 ANKIB1 ASB4 ASNS BET1 CACNA2D1 CALCR CASD1 CCDC146 CD36 CDK14 CDK6 CFAP69 CLDN12 COL1A2 CROT CYP51A1 DBF4 DLX5 DLX6 DMTF1 DYNC1I1 ELAPOR2 FAM133B FZD1 GATAD1 GNAI1 GNAT3 GNG11 GNGT1 GRM3 GSAP GTPBP10 HEPACAM2 HGF KRIT1 LMTK2 LRRD1 MAGI2 MTERF1 OCM2 PCLO PDK4 PEG10 PEX1 PHTF2 PON1 PON2 PON3 PPP1R9A PTPN12 RBM48 RSBN1L RUNDC3B SAMD9 SAMD9L SDHAF3 SEMA3A SEMA3C SEMA3D SEMA3E SGCE SLC25A13 SLC25A40 SRI STEAP1 STEAP2 STEAP4 TAC1 TEX47 TFPI2 TMEM243 TMEM60 VPS50 ZNF804B
Column: 41467_2017_992_MOESM8_ESM.xlsx-Supplementary_Data_7-Unnamed_12
Caption: defined regions of significant focal CNV events throughout the genome (Fig. 1f, Supplementary Data **5**)  Supplementary Data 5

Genes (110): ACOT12 ADGRV1 AP3S1 APC ARB2A ARRDC3 ARSK ATG10 ATG12 CAMK4 CAST CCDC112 CCNH CDO1 CEP120 CETN3 CHD1 CKMT2 COMMD10 COX7C CSNK1G3 DCP2 DMXL1 DTWD2 EDIL3 EFNA5 ELL2 EPB41L4A ERAP1 ERAP2 FAM170A FAM174A FAM81B FBXL17 FEM1C FER FTMT GIN1 GLRX GPR150 GRAMD2B HAPLN1 HSD17B4 KCNN2 KIAA0825 LIX1 LNPEP LOX LVRN LYSMD3 MACIR MAN2A1 MBLAC2 MCC MCTP1 MEF2C MSH3 NR2F1 NREP NUDT12 PAM PCSK1 PGGT1B PJA2 POLR3G POU5F2 PPIC PPIP5K2 PRDM6 PRR16 RASA1 RASGRF2 REEP5 RFESD RGMB RHOBTB3 RIOK2 RPS23 SEMA6A SKIC3 SLC25A46 SLCO4C1 SLCO6A1 SLF1 SNCAIP SNX2 SNX24 SPATA9 SRFBP1 SRP19 SSBP2 ST8SIA4 STARD4 TICAM2 TMED7 TMED7-TICAM2 TMEM161B TMEM167A TMEM232 TNFAIP8 TRIM36 TSLP TSSK1B VCAN WDR36 XRCC4 YTHDC2 ZCCHC9 ZNF474 ZNF608
Column: 41467_2017_992_MOESM8_ESM.xlsx-Supplementary_Data_7-Unnamed_19
Caption: defined regions of significant focal CNV events throughout the genome (Fig. 1f, Supplementary Data **5**)  Supplementary Data 5

Genes (16): CDKN1C CXCL12 HK3 IGFBP4 KDM5B KDM6A KDM6B LMO4 MAFA NKX6-1 PDGFRA PDX1 SLC16A1 SLC2A1 SLC2A2 SLC2A4
Column: 41467_2017_Article_992.nxml--Unnamed_0
Caption: 0.05, as determined using two-tailed Mann–Whitney test. Primer sequences used are listed in Table **1**  Primer sequencesSLC16A1PDGFRACXCL12CDKN1CLMO4SLC2A4IGFBP4HK3PDX1NKX6.1ACTINMAFAKDM5BKDM6AKDM6BSLC2A1SLC2A2

Genes (326): ABCC8 ABHD15 ABL1 ACAT1 ACP6 ACTB ADAMTS1 ADAR ADCYAP1 AHCYL1 AIMP1 AKAP13 ANKRD36 ANP32A APIP APPL1 APPL2 ARG2 ARL17A ARLN ASAH1 ASB14 ATAD3B ATG10 ATM ATXN3 BBX BRD9 C11orf65 C14orf132 C1D CACFD1 CALR CASR CBX6 CBX7 CCDC120 CCDC142 CCDC50 CD151 CDC42 CDK10 CDK11B CEP44 CERS4 CHGB CHIC2 CIROZ CISD2 COA1 COA8 CORO1C CPLX2 CREG1 CRYZ CTDSPL2 CTNNB1 CTR9 CTSB DAB1 DAZAP1 DBNL DDX17 DDX6 DEMA1 DHX40 DNAJA1 DNAJA2 DNAJC10 DNAJC11 DNAJC25-GNG10 DPP6 DPP7 DPYSL2 EDEM3 EEF1A1 EIF3F ELAPOR1 ELAVL1 EME2 ENKUR ENPP4 ENPP5 ERAP2 ERO1B ETNK1 FAM120B FAM131C FAM204A FBXO16 FBXO33 FBXO7 FIP1L1 FKBP9 FMC1 FMC1-LUC7L2 FRA10AC1 FRYL FURIN FXYD2 FXYD6 FXYD6-FXYD2 GAPDH GCC2 GLMP GLP1R GNA11 GNAS GNG10 GNG4 GOLGA3 GOLGA8A GOLGA8B GPR137B GTF2IRD2B HLA-A HLA-B HLA-C HLA-E HLA-F HMGN2 HSD17B12 HSPA1B INPP5E INS INS-IGF2 INSM1 IQCE IRS2 KANSL1 KCNK16 KCNK17 KCTD14 KIF3B KIRREL3 KL KLC1 KLF6 KLHDC4 LENG8 LHFPL3 LIN7C LRRC37A2 LSS LTBR LUC7L2 MAFA MAGED2 MAN1A1 MAPRE2 MED17 MEF2A MEIS3 METRN METTL15 METTL16 METTL2B MIMS2 MMP23B MRNIP MRPL53 MSLN MTUS1 MUC6 MUL1 MYADM MYSM1 N4BP2L2 NAAA NAGK NBPF1 NDUFC2 NDUFC2-KCTD14 NDUFS4 NECTIN2 NFATC3 NGDN NKX2-2 NOMO1 NPIPA1 NPIPA3 NPLOC4 NRP1 NSUN6 NUCLEOLIN OMA1 PAK3 PALS2 PAM PAPSS2 PDCD4 PDE4DIP PDPR PDXDC1 PDZD8 PGAM2 PI4KA PIGN PKD1 PLEKHM2 PM20D2 PMPCA PNKD PNMA8A PNP POLR2L POM121 PPM1K PPP1R9A PSPH PTPN3 PTPRN2 PTTG1IP QSOX2 RABL6 RANBP2 RAP2C RBBP4 RBM33 RCN1 RGS17 RNF20 RNF213 ROCK1 RPH3AL RPL13 RPL14 RPL30 RPL37A RPL7L1 RPS18 RPS23 RPS28 RSRC2 SAMD4B SAMD5 SAT2 SCD5 SEC16A SFT2D2 SGMS1 SGTA SH3BGRL2 SH3YL1 SHBG SHC2 SLC30A8 SLC35E2B SLC35F5 SLC9A3 SMARCD1 SORL1 SPARC SPEG SQSTM1 SRP72 SRSF10 STK36 STMN3 SULT1A1 SYN3 SYNC SYNJ2BP SYNJ2BP-COX16 TAPBP TAPBPL TBC1D4 TCAF2 TENM3 TENT5C TGFBR3 THAP3 THNSL1 TIMP3 TJP1 TMBIM1 TMED4 TMED6 TMEM106B TMEM179 TMEM184B TMEM79 TMX4 TNFRSF11A TNPO1 TP53I13 TPP1 TRIM4 TRMT9B TTC3 TUBA1A TUBA1B TUT4 TXLNA UBC UMAD1 UNC50 UPK3BL1 USO1 USP22 VARS2 VKORC1L1 VPS41 VTI1B VWA5A WASHC1 WASHC2A WASHC2C WDR6 WHAMM YIPF6 YKT6 ZC3HAV1 ZDHHC11B ZFP36L2 ZNF395 ZNF417 ZNF429 ZNF483 ZNF594 ZNF735 ZNF736 ZNF814 ZNF880 ZNG1F ZSWIM7
Column: 41467_2017_992_MOESM19_ESM.xlsx-Supplementary_Data_18-Supplementary_Data_16_Allele_Specific_Expression_in_Both_Insulinomas_and_Beta_cells_Result
Caption: of which were common SNPs showing potential allelic imbalance (FDR < 5%) (Supplementary Data **16**)  Supplementary Data 16

Genes (325): ABCC8 ABHD15 ABL1 ACAT1 ACP6 ACTB ADAMTS1 ADAR ADCYAP1 AHCYL1 AIMP1 AKAP13 ANKRD36 ANP32A APIP APPL1 APPL2 ARG2 ARL17A ARLN ASAH1 ASB14 ATAD3B ATG10 ATM ATXN3 BBX BRD9 C11orf65 C14orf132 C1D CACFD1 CALR CASR CBX6 CBX7 CCDC120 CCDC142 CCDC50 CD151 CDC42 CDK10 CDK11B CEP44 CERS4 CHGB CHIC2 CIROZ CISD2 COA1 COA8 CORO1C CPLX2 CREG1 CRYZ CTDSPL2 CTNNB1 CTR9 CTSB DAB1 DAZAP1 DBNL DDX17 DDX6 DEMA1 DHX40 DNAJA1 DNAJA2 DNAJC10 DNAJC11 DNAJC25-GNG10 DPP6 DPP7 DPYSL2 EDEM3 EEF1A1 EIF3F ELAPOR1 ELAVL1 EME2 ENKUR ENPP4 ENPP5 ERAP2 ERO1B ETNK1 FAM120B FAM131C FAM204A FBXO16 FBXO33 FBXO7 FIP1L1 FKBP9 FMC1-LUC7L2 FRA10AC1 FRYL FURIN FXYD2 FXYD6 FXYD6-FXYD2 GAPDH GCC2 GLMP GLP1R GNA11 GNAS GNG10 GNG4 GOLGA3 GOLGA8A GOLGA8B GPR137B GTF2IRD2B HFE HLA-A HLA-B HLA-C HLA-E HLA-F HMGN2 HSD17B12 HSPA1B INPP5E INS INS-IGF2 INSM1 IQCE IRS2 KANSL1 KCNK16 KCNK17 KCTD14 KIF3B KIRREL3 KL KLC1 KLF6 KLHDC4 LENG8 LHFPL3 LIN7C LRRC37A2 LSS LTBR LUC7L2 MAFA MAGED2 MAN1A1 MAPRE2 MED17 MEF2A MEIS3 METRN METTL15 METTL16 METTL2B MIMS2 MMP23B MRNIP MRPL53 MSLN MTUS1 MUC6 MUL1 MYADM MYSM1 N4BP2L2 NAAA NAGK NBPF1 NDUFC2 NDUFC2-KCTD14 NDUFS4 NECTIN2 NFATC3 NGDN NKX2-2 NOMO1 NPIPA1 NPIPA3 NPLOC4 NRP1 NSUN6 NUCLEOLIN OMA1 PAK3 PAM PAPSS2 PDCD4 PDE4DIP PDPR PDXDC1 PDZD8 PGAM2 PI4KA PIGN PKD1 PLEKHM2 PM20D2 PMPCA PNKD PNMA8A PNP POLR2J2 POLR2L POM121 PPM1K PPP1R9A PRRC2B PSPH PTPN3 PTPRN2 PTTG1IP QSOX2 RABL6 RANBP2 RAP2C RBBP4 RBM33 RCN1 RGS17 RNF20 RNF213 ROCK1 RPH3AL RPL13 RPL14 RPL30 RPL37A RPL7L1 RPS18 RPS23 RPS28 RSRC2 SAMD4B SAMD5 SAT2 SCD5 SCO2 SEC16A SFT2D2 SGMS1 SGTA SH3BGRL2 SH3YL1 SHBG SHC2 SLC30A8 SLC35E2B SLC35F5 SLC9A3 SMARCD1 SORL1 SPARC SPEG SQSTM1 SRP72 SRSF10 STK36 STMN3 SULT1A1 SYN3 SYNC SYNJ2BP SYNJ2BP-COX16 TAPBP TAPBPL TBC1D4 TCAF2 TENM3 TENT5C TGFBR3 THAP3 THNSL1 TIMP3 TJP1 TMBIM1 TMED4 TMED6 TMEM106B TMEM179 TMEM184B TMEM79 TMX4 TNFRSF11A TNPO1 TP53I13 TPP1 TRIM4 TRMT9B TTC3 TUBA1A TUBA1B TUT4 TXLNA UBC UMAD1 UNC50 UPK3BL1 USO1 USP22 VARS2 VKORC1L1 VPS41 VTI1B VWA5A WASHC2C WDR6 WHAMM YIPF6 YKT6 ZC3HAV1 ZDHHC11B ZFP36L2 ZNF395 ZNF417 ZNF429 ZNF483 ZNF594 ZNF736 ZNF814 ZNF880 ZNG1F ZSWIM7
Column: 41467_2017_992_MOESM19_ESM.xlsx-Supplementary_Data_18-Unnamed_1
Caption: of which were common SNPs showing potential allelic imbalance (FDR < 5%) (Supplementary Data **16**)  Supplementary Data 16

Genes (95): AGAP2 AKAP9 AKT2 AP3D1 ATM ATR ATXN2 BIRC6 BLMH BLTP1 BLTP2 BPTF CALD1 CD4 CERS5 CIITA CPSF7 CSNK1D CSNK1E DDX46 DDX5 DLC1 DRC3 DROSHA DST DYNC1H1 DYNC2H1 ECHDC1 EEF1D EGFL7 EIF4G3 ELMO1 EMCN ENTPD1 EWSR1 FARP2 GON4L HCLS1 HECTD1 HERC1 HYAL2 IL18BP ITFG2 LETMD1 LTBP4 LTO1 MAPK7 MDM2 MON2 MRNIP MS4A6A MUTYH MYCBP2 MYH11 MYLK NCOR1 NDE1 NFE2L1 NLRP1 NUP98 PCNX2 PDE4DIP PEMT PIGG POGZ POLR2B PRKAR1A PRKDC PRPF8 PSMC5 PTPN18 QKI RBM3 RIPOR1 SLC15A3 SON SRRM1 STAB1 STK25 SYNE1 SYNE2 TACC1 TAF1D TCEA2 TCERG1 TDRD9 TSC2 UBR5 USP34 VEZT VPS13A VPS13C WAC ZC3H14 ZNF638
Column: 41467_2017_992_MOESM13_ESM.xlsx-Supplementary_Data_12-Supplementary_Data_10_Top_100_genes_with_most_significant_spliced_exons_in_insulinoma_vs_beta_cells_by_F_and_Simes_test_respectively
Caption: beta cells through analysis of differential exon usage/retention (Fig. 2c, Supplementary Data 9 and **10**)  Supplementary Data 10

Genes (97): AGAP2 AKAP9 AKT2 AP3D1 ATM ATR ATXN2 BIRC6 BLMH BLTP1 BLTP2 BPTF CALD1 CD4 CERS5 CIITA CPSF7 CSNK1D CSNK1E DDX46 DDX5 DLC1 DRC3 DROSHA DST DYNC1H1 DYNC2H1 ECHDC1 EEF1D EGFL7 EIF4G3 ELMO1 EMCN ENTPD1 EWSR1 FARP2 GON4L HCLS1 HECTD1 HERC1 HYAL2 IL18BP ITFG2 LETMD1 LTBP4 LTO1 MAPK7 MDM2 MON2 MRNIP MS4A6A MUTYH MYCBP2 MYH11 MYLK NCOR1 NDE1 NFE2L1 NLRP1 NUP98 PCNX2 PDE4DIP PEMT PIGG POGZ POLR2B PRICKLE4 PRKAR1A PRKDC PRPF8 PSMC5 PTPN18 QKI RBM3 RIPOR1 SLC15A3 SON SRRM1 STAB1 STK25 SYNE1 SYNE2 SYNRG TACC1 TAF1D TCEA2 TCERG1 TDRD9 TSC2 UBR5 USP34 VEZT VPS13A VPS13C WAC ZC3H14 ZNF638
Column: 41467_2017_992_MOESM13_ESM.xlsx-Supplementary_Data_12-Unnamed_1
Caption: beta cells through analysis of differential exon usage/retention (Fig. 2c, Supplementary Data 9 and **10**)  Supplementary Data 10

Genes (90): AGAP2 AOPEP ARHGDIB ATP5PF AXIN1 BLMH BPTF C12orf60 CCNB1IP1 CD4 CHD2 CIITA DOCK9 DROSHA DUS2 EGFL7 ELMO1 ENTPD1 ERCC1 ESR1 ETS1 EXD3 FERMT3 FMNL3 FTSJ3 FYB1 HOOK2 HYAL2 IKZF1 IL18BP ITGA8 ITGB1BP1 ITGB2 KANK3 KPNB1 LNX1 LTO1 LZTR1 MAPK7 MARS1 MCF2L MDM2 ME3 MMP19 MPHOSPH8 MRNIP MRPS31 MYBL1 MYH11 NDE1 NF1 NLRP1 NMT1 NOS3 NOVA1 OTUB1 PARP10 PCM1 PCSK7 PEMT PLTP POLR2B PREX2 PRKCB PRMT1 PSME4 QKI RBM12 RBMS3 RBMX RNF214 SENP6 SLA SLAIN2 SLC15A3 SLC5A10 SLC6A9 SPC24 STAB1 TACC1 TBCD TCTN1 TDRD9 TOP3B UBA1 USHBP1 USP47 USP9X WIPF1 ZNF638
Column: 41467_2017_992_MOESM13_ESM.xlsx-Supplementary_Data_12-Unnamed_8
Caption: beta cells through analysis of differential exon usage/retention (Fig. 2c, Supplementary Data 9 and **10**)  Supplementary Data 10

Genes (90): AGAP2 AOPEP ARHGDIB ATP5PF AXIN1 BLMH BPTF C12orf60 CCNB1IP1 CD4 CHD2 CIITA DOCK9 DROSHA DUS2 EGFL7 ELMO1 ENTPD1 ERCC1 ESR1 ETS1 EXD3 FERMT3 FMNL3 FTSJ3 FYB1 HOOK2 HYAL2 IKZF1 IL18BP ITGA8 ITGB1BP1 ITGB2 KANK3 KPNB1 LNX1 LTO1 LZTR1 MAPK7 MCF2L MDM2 ME3 MMP19 MPHOSPH8 MRNIP MRPS31 MYBL1 MYH11 NDE1 NF1 NLRP1 NMT1 NOS3 NOVA1 OTUB1 PARP10 PCM1 PCSK7 PEMT PLTP POLR2B PREX2 PRKCB PRMT1 PSME4 QKI RBM12 RBMS3 RBMX RNF214 SENP6 SLA SLAIN2 SLC15A3 SLC5A10 SLC6A9 SPC24 STAB1 SYNRG TACC1 TBCD TCTN1 TDRD9 TOP3B UBA1 USHBP1 USP47 USP9X WIPF1 ZNF638
Column: 41467_2017_992_MOESM13_ESM.xlsx-Supplementary_Data_12-Unnamed_9
Caption: beta cells through analysis of differential exon usage/retention (Fig. 2c, Supplementary Data 9 and **10**)  Supplementary Data 10

Genes (233): ADAP2 ADGRB2 ADNP AFF3 AHCYL1 AKIP1 ALDH1L2 ANK2 ANKRD18A ANKRD44 ANKRD65 ANLN APLN ARHGAP6 ARL2 ARRB2 ARSJ ATP1A3 ATP5PO ATP8B1 B3GALT1 BAIAP2L2 BICD1 BIK BMAL2 BTF3 C1orf50 CBR3 CCDC136 CCDC150 CCDC184 CDC6 CDCA5 CDKN1C CDKN3 CDR2L CENATAC CENPE CENPU CEP78 CERCAM CFL2 CHCHD4 CHI3L2 CIITA CIROZ CLSTN2 COCH COPG2 COX17 CTNNAL1 CXCL16 DCTN2 DENND2D DGKA DHRS12 DLK1 DNMT3B DPP4 DYNLL2 EEF1AKMT3 EGR1 EGR3 EGR4 EIF4A2 EPHA4 ESCO2 ESPL1 EXO5 EZH2 FABP4 FAHD2A FAM111B FAM135A FBXO8 FERMT1 FGF1 FRAT1 FRMD5 FUT1 GAB3 GABARAP GAS2 GAS2L3 GCSH GGACT GJD2 GNB1L GPC6 GPR61 GPRIN2 GPRIN3 GRB10 GTSE1 H2AC11 H2AC20 HDAC9 HECW2 HERC5 HMGN1 HMMR HOMER3 HPSE HSD3B7 IFTAP IK INPP5J INS INSL6 IPCEF1 ITPR2 JAK2 KCNB1 KCNQ5 KCTD18 KIF18A KIF21B KIF23 KIF7 KNL1 LAMTOR1 LIMD1 LINGO4 LPAR4 MACO1 MAGOH MEP1B MKI67 MLIP MOB3C MORC4 MRM2 MRO MRPL20 MTCL2 MTHFD2 NAB2 NAT8 NCAPG NDUFB4 NOL7 NPTXR NSA2 NSFL1C NTRK1 NUF2 NUSAP1 ONECUT2 ORC6 PAIP2 PAK6 PARK7 PARPBP PEX10 PFKP PGF PHF13 PIANP POLR2C POPDC2 POSTN PPFIBP1 PPP1R3B PSAT1 PTPRU RAB27A RAD51AP1 RBL1 RER1 RGS7 RNF125 RNF130 RORC RPL13 RPL22 RPL30 RPL35A RPL37 RPL41 RPS13 RPS20 RPS3 RRM2 RTL1 SAMD5 SEC61A2 SGO2 SH3RF3 SHC3 SLC16A8 SLC2A1 SLC35F3 SLC7A2 SLCO1C1 SMC1B SMIM1 SMLR1 SMOC1 SP140L SPATS2L SPN SRSF4 ST6GALNAC4 ST6GALNAC5 STC2 STIL STX16 STX1B SUCNR1 TEP1 THRAP3 TIMELESS TJP2 TLCD3B TLCD4 TMC3 TMEM132E TMEM150C TMEM176A TMEM176B TMEM42 TMEM59L TNIK TPRG1L TPT1 TRIB3 TSG101 TTC31 UBE2QL1 USP43 WDR62 WLS YPEL4
Column: 41467_2017_992_MOESM21_ESM.xlsx-Supplementary_Data_20-Suplementary_Data_18_Genes_with_bisque4_MMP_0_01
Caption: a bisque4 MMP of 0.01, an additional ~ 200 genes were revealed (Supplementary Data **18**)  Supplementary Data 18

Genes (6): CDHR5 DEAF1 DRD4 EPS8L2 SCT TMEM80
Column: 41467_2017_992_MOESM9_ESM.xlsx-Supplementary_Data_8-Unnamed_2
Caption: also investigated. A Circos plot summarizing the recurrence of CNVs, identified by the saasCNV algorithm1**6**  Supplementary Data 6

Genes (10): FCAR GP6 KIR2DL4 KIR2DS4 KIR3DL1 KIR3DL2 NCR1 NLRP2 NLRP7 RDH13
Column: 41467_2017_992_MOESM9_ESM.xlsx-Supplementary_Data_8-Unnamed_4
Caption: also investigated. A Circos plot summarizing the recurrence of CNVs, identified by the saasCNV algorithm1**6**  Supplementary Data 6

Genes (107): ABR ALOX15 ANKFY1 ARRB2 ASPA ATP2A3 BHLHA9 C17orf107 CAMKK1 CAMTA2 CHRNE CRK CTNS CXCL16 CYB5D2 DOC2B DPH1 EMC6 ENO3 GEMIN4 GGT6 GLOD4 GLTPD2 GP1BA HASPIN HIC1 INCA1 INPP5K ITGAE KIF1C LIAT1 MED11 METTL16 MINK1 MNT MRM3 MYBBP1A MYO1C NCBP3 NUP88 NXN OR1A1 OR1A2 OR1D2 OR1D4 OR1D5 OR1E1 OR1E2 OR1G1 OR3A1 OR3A2 OR3A3 OVCA2 P2RX1 P2RX5 PAFAH1B1 PELP1 PFN1 PITPNA PLD2 PRPF8 PSMB6 RABEP1 RAP1GAP2 RFLNB RILP RNF167 RPA1 RPH3AL RTN4RL1 SCARF1 SCIMP SERPINF1 SERPINF2 SGSM2 SHPK SLC25A11 SLC43A2 SLC52A1 SMG6 SMTNL2 SMYD4 SPAG7 SPATA22 SPNS2 SPNS3 SRR TAX1BP3 TIMM22 TLCD2 TLCD3A TM4SF5 TRARG1 TRPV1 TRPV3 TSR1 UBE2G1 USP6 VMO1 VPS53 WDR81 YWHAE ZFP3 ZMYND15 ZNF232 ZNF594 ZZEF1
Column: 41467_2017_992_MOESM9_ESM.xlsx-Supplementary_Data_8-Unnamed_8
Caption: also investigated. A Circos plot summarizing the recurrence of CNVs, identified by the saasCNV algorithm1**6**  Supplementary Data 6

Genes (28): ACP2 AGBL2 ARFGAP2 C1QTNF4 CELF1 CSTPP1 DDB2 FAM180B FNBP4 KBTBD4 LRP4 MADD MTCH2 MYBPC3 NDUFS3 NR1H3 NUP160 OR4B1 OR4S1 OR4X1 OR4X2 PACSIN3 PSMC3 PTPMT1 PTPRJ RAPSN SLC39A13 SPI1
Column: 41467_2017_992_MOESM9_ESM.xlsx-Supplementary_Data_8-Unnamed_11
Caption: also investigated. A Circos plot summarizing the recurrence of CNVs, identified by the saasCNV algorithm1**6**  Supplementary Data 6

Genes (81): ADAM15 ADAR AQP10 ARHGEF2 ASH1L ATP8B2 BGLAP CCT3 CFAP141 CHRNB2 CKS1B CLK2 CREB3L4 CRTC2 DAP3 DCST1 DCST2 DPM3 EFNA1 EFNA3 EFNA4 ENTREP3 FDPS FLAD1 GBA1 GLMP GON4L HAX1 HCN3 IL6R JTB KCNN3 KHDC4 KRTCAP2 LAMTOR2 LENEP LMNA LTAP1 MEF2D MEX3A MSTO1 MTX1 MUC1 NUP210L PAQR6 PBXIP1 PKLR PMF1 PMF1-BGLAP PMVK POU5F1B PYGO2 RAB13 RAB25 RHBG RIT1 RPS27 RUSC1 RXFP4 SCAMP3 SEMA4A SHC1 SHE SLC25A44 SLC39A1 SLC50A1 SMG5 SSR2 SYT11 TDRD10 THBS3 TMEM79 TPM3 TRIM46 TSACC UBAP2L UBE2Q1 UBQLN4 VHLL YY1AP1 ZBTB7B
Column: 41467_2017_992_MOESM9_ESM.xlsx-Supplementary_Data_8-Unnamed_13
Caption: also investigated. A Circos plot summarizing the recurrence of CNVs, identified by the saasCNV algorithm1**6**  Supplementary Data 6

Genes (246): ACTN3 ACY3 AHNAK AIP ALDH3B1 ALDH3B2 ANKRD13D ARL2 ASRGL1 ATG2A ATL3 B3GAT3 BAD BANF1 BATF2 BBS1 BEST1 BRMS1 BSCL2 C11orf24 C11orf68 C11orf86 CABP2 CABP4 CAPN1 CARNS1 CATSPER1 CATSPERZ CCDC85B CCDC87 CCDC88B CCS CD248 CD5 CD6 CDC42BPG CDC42EP2 CDCA5 CDK2AP2 CFL1 CHKA CHRM1 CLCF1 CNIH2 CORO1B COX8A CPSF7 CPT1A CSKMT CST6 CTSF CTSW CYB561A3 DAGLA DDB1 DNAJC4 DPF2 DPP3 DRAP1 EEF1G EFEMP2 EHBP1L1 EHD1 EIF1AD EML3 ESRRA FADS1 FADS2 FADS3 FAM89B FAU FEN1 FERMT3 FIBP FKBP2 FLRT1 FOSL1 FRMD8 FTH1 GAL GAL3ST3 GANAB GNG3 GPHA2 GPR137 GPR152 GRK2 GSTP1 HNRNPUL2 IGHMBP2 INCENP INTS5 KAT5 KCNK4 KCNK7 KDM2A KLC2 KMT5B LGALS12 LRFN4 LRP5 LRRC10B LRRN4CL LTBP3 MACROD1 MAJIN MAP3K11 MAP4K2 MARK2 MEN1 MRGPRD MRGPRF MRPL11 MRPL21 MRPL49 MTA2 MUS81 MYRF NAA40 NAALADL1 NDUFS8 NDUFV1 NPAS4 NRXN2 NUDT22 NUDT8 NXF1 OTUB1 OVOL1 PACS1 PC PCNX3 PELI3 PGA3 PGA4 PGA5 PITPNM1 PLAAT2 PLAAT3 PLAAT4 PLAAT5 PLCB3 POLA2 POLD4 POLR2G PPP1CA PPP1R14B PPP2R5B PPP6R3 PRDX5 PRPF19 PTPRCAP PYGM RAB1B RAB3IL1 RAD9A RASGRP2 RBM14 RBM14-RBM4 RBM4 RBM4B RCE1 RCOR2 RELA RHOD RIN1 RNASEH2C ROM1 RPS6KA4 RPS6KB2 RTN3 SAC3D1 SART1 SAXO4 SCGB1A1 SCGB1D1 SCGB1D2 SCGB1D4 SCGB2A1 SCGB2A2 SCYL1 SDHAF2 SF1 SF3B2 SIPA1 SLC15A3 SLC22A10 SLC22A11 SLC22A12 SLC22A24 SLC22A25 SLC22A6 SLC22A8 SLC22A9 SLC25A45 SLC29A2 SLC3A2 SNX15 SNX32 SPDYC SPINDOC SPTBN2 SSH3 STIP1 STX5 SYT12 SYT7 SYVN1 TAF6L TBC1D10C TBX10 TCIRG1 TESMIN TIGD3 TKFC TM7SF2 TMEM109 TMEM132A TMEM134 TMEM138 TMEM151A TMEM179B TMEM216 TMEM223 TMEM258 TOP6BL TRMT112 TRPT1 TSGA10IP TTC9C TUT1 UBXN1 UNC93B1 UQCC3 VEGFB VPS37C VWCE WDR74 YIF1A ZBTB3 ZDHHC24 ZFPL1 ZFTA ZNHIT2 ZNRD2 ZP1
Column: 41467_2017_992_MOESM9_ESM.xlsx-Supplementary_Data_8-Unnamed_14
Caption: also investigated. A Circos plot summarizing the recurrence of CNVs, identified by the saasCNV algorithm1**6**  Supplementary Data 6

Genes (192): ADM5 AKT1S1 ALDH16A1 AP2A1 AP2S1 APOC1 APOC2 APOC4 APOE ARHGAP35 ATF5 BAX BBC3 BCAT2 BCL2L12 BICRA BLOC1S3 BSPH1 C19orf73 C5AR1 C5AR2 CA11 CABP5 CALM3 CARD8 CCDC61 CCDC8 CCDC9 CD37 CGB1 CGB2 CGB5 CGB7 CGB8 CKM CLASRP CLPTM1 CPT1C CRX CYTH2 DACT3 DBP DHDH DHX34 DKKL1 DMPK DMWD EHD2 ELSPBP1 EMC10 EML2 EMP3 ERCC1 ERCC2 EXOC3L2 FBXO46 FCGRT FGF21 FKRP FLT3LG FOSB FOXA3 FTL FUT1 FUT2 FUZ GARIN5A GEMIN7 GIPR GNG8 GPR4 GRIN2D GRWD1 GYS1 HIF3A HRC HSD17B14 IGFL1 IGFL2 IGFL3 IGFL4 IL4I1 INAFM1 IRF2BP1 IRF3 IZUMO1 IZUMO2 JOSD2 KASH5 KCNA7 KCNC3 KCNJ14 KDELR1 KLC3 KPTN LHB LIG1 LIN7B LMTK3 MAMSTR MARK4 MED25 MEIS3 MYBPC2 MYH14 MYPOP NANOS2 NAPA NAPSA NKPD1 NOP53 NOSIP NOVA2 NPAS1 NR1H2 NTF4 NTN5 NUCB1 NUP62 ODAD1 OPA3 PGLYRP1 PIH1D1 PLA2G4C PLEKHA4 PNKP PNMA8A PNMA8B POLD1 POLR1G PPFIA3 PPM1N PPP1R13L PPP1R15A PPP1R37 PPP5C PRKD2 PRMT1 PRR12 PRRG2 PTGIR PTH2 PTOV1 QPCTL RASIP1 RCN3 RELB RPL13A RPL18 RPS11 RRAS RSPH6A RTN2 RUVBL2 SACK1E SAE1 SCAF1 SELENOW SIGLEC11 SIGLEC16 SIX5 SLC17A7 SLC1A5 SLC6A16 SLC8A2 SNRNP70 SNRPD2 SPACA4 SPHK2 SPIB STRN4 SULT2A1 SULT2B1 SYMPK SYNGR4 TBC1D17 TEAD2 TMEM143 TMEM160 TOMM40 TPRX1 TRAPPC6A TRPM4 TSKS TULP2 VASP VRK3 ZC3H4 ZNF114 ZNF296 ZNF473 ZNF541
Column: 41467_2017_992_MOESM9_ESM.xlsx-Supplementary_Data_8-Unnamed_15
Caption: also investigated. A Circos plot summarizing the recurrence of CNVs, identified by the saasCNV algorithm1**6**  Supplementary Data 6

Genes (65): ADAMTSL4 ANP32E ANXA9 APH1A ARNT BNIPL BOLA1 C1orf54 C1orf56 CA14 CDC42SE1 CERS2 CGN CIART CTSK CTSS ECM1 ENSA FCGR1A GABPB2 GOLPH3L H2AC18 H2AC19 H2AC20 H2AC21 H2BC18 H2BC21 H3C13 H3C14 H3C15 H4C14 H4C15 HORMAD1 LYSMD1 MCL1 MINDY1 MLLT11 MRPS21 MTMR11 OTUD7B PI4KB PIP5K1A PLEKHO1 POGZ PPIAL4A PPIAL4C PRPF3 PRUNE1 PSMB4 PSMD4 RFX5 RPRD2 SCNM1 SELENBP1 SEMA6C SETDB1 SF3B4 SV2A TARS2 TIPE2 TMOD4 TNFAIP8L2-SCNM1 VPS45 VPS72 ZNF687
Column: 41467_2017_992_MOESM9_ESM.xlsx-Supplementary_Data_8-Unnamed_17
Caption: also investigated. A Circos plot summarizing the recurrence of CNVs, identified by the saasCNV algorithm1**6**  Supplementary Data 6

Paper: PMC5626682 (part 1 of 2)
